Gene lists read by software from the paper's tables and supplementary files (Rummagene). Names were converted to human gene symbols, whatever the organism studied; row order is not kept.

Genes (20): ANXA3, CASP3, CCR5, CSPG4, CXCR1, DUSP4, FST, GCNT2, HSPA14, IFIH1, IL1A, INSIG1, LTB, MAP3K8, ODC1, OSCAR, RGS1, S100A8, TLR4, TLR8
Column: pone.0234150.s006.docx-0-Upregulated_Red
Caption: intensity of the color is proportional to the degree of up or down-regulation. See **S2 File**  Symbol definitions for Fig 2.(DOCX)  Click here for additional data file

Genes (21): BIRC3, CARD6, CDK7, CX3CR1, DUSP10, FOS, FST, GCH1, HNRNPA1, HP, IL10, INHBA, LAX1, LCN2, NFKBIZ, NLRC4, PTGS2, RNASEL, THBS1, TLR7, ZBTB16
Column: pone.0234150.s006.docx-0-Upregulated_Red_1
Caption: intensity of the color is proportional to the degree of up or down-regulation. See **S2 File**  Symbol definitions for Fig 2.(DOCX)  Click here for additional data file

Genes (21): ANK2, CA12, CD300LF, CD83, CXCR4, FLG, GADD45G, HERC5, HLA-C, HP, ICOSLG, ILF3, JUNB, KLHL24, NAIP, NFKBIA, PTGER4, PTPN6, SH2D1B, SLC25A33, XBP1
Column: pone.0234150.s006.docx-0-Downregulated_Blue
Caption: intensity of the color is proportional to the degree of up or down-regulation. See **S2 File**  Symbol definitions for Fig 2.(DOCX)  Click here for additional data file

Genes (20): BST1, CCR8, CD80, CXCL5, F3, FCGR3A, FLG, GADD45A, HLA-B, ICAM1, IL6, ITGA4, JUN, MMP9, MOAP1, PGD, PNRC1, SERPINB9, SKIL, TRAF6
Column: pone.0234150.s006.docx-0-Downregulated_Blue_1
Caption: intensity of the color is proportional to the degree of up or down-regulation. See **S2 File**  Symbol definitions for Fig 2.(DOCX)  Click here for additional data file

Genes (49): AQP11, ARL11, ARMC9, BATF, C1RL, C7orf57, CARD6, CCR2, CSF3R, CXCR1, CXCR2, CYP2R1, ELOVL3, FERRY3, GPR15, H4C14, HP, IDH1, IFIT1, LST1, LTB, MMP9, MOGAT2, MTMR2, NAIP, NFE2, NIN, OSCAR, PADI2, POR, PPP1R3B, RABGAP1L, S100A8, S100A9, S1PR4, SCRG1, SEC14L1, SERPINB11, SKA1, SLC49A4, SLCO4C1, SULT1C4, TFDP2, THEMIS2, TLCD4, TLR8, UBXN8, UPP1, VNN2
Column: pone.0234150.s003.docx-0-Gene-symbol
Caption: Top 50 upregulated genes of Florida manatees exposed to red tide.(DOCX)  Click here for additional data file

Genes (49): ADGRL3, ANK2, C2orf78, CCN1, CSPG4, DCHS1, F3, FAM186A, FLG, FOXA1, GADD45G, GPR158, GRM8, HBEGF, HOXD10, IGSF10, IL1A, IL6, KCNA4, KLHL1, MMP1, MMRN1, MUC17, MUC3A, MUC6, MYH2, NEXMIF, NWD2, PAPPA2, PAX9, PCDH11X, PCDHB5, PCLO, PTPRB, PTPRZ1, RFPL1, SEMA3A, SPATA31A6, SPATA31D1, SPATA31F1, TAMALIN, TMEM132B, TRIM42, UNC79, USH2A, WDR87, XKR6, ZFHX4, ZNF804B
Column: pone.0234150.s004.docx-0-Gene-symbol
Caption: top 50 upregulated and downregulated genes with adjusted p-values are reported in S2 and **S4**  Top 50 downregulated genes of Florida manatees exposed to red tide.(DOCX)  Click here for additional data file

Paper: PMC7331979
